Source: Rummagene, which extracts columns of genes from supplementary tables. Genes are given as human symbols even where the study used another organism, and not in the table's order.

Genes (7): CDH13 CDH15 CDH16 CDH17 CDH18 CDH19 CDH20
Column: 12864_2025_11564_MOESM2_ESM.xlsx-Supplemental_Table_2-Supplemental_Table_2_mRNA_primer_sequences_used_for_real-time_quantitative_PCR

Paper: PMC11998244
